Paper: PMC10680658 (part 3 of 4)
Source: Rummagene, which extracts columns of genes from supplementary tables. Genes are given as human symbols even where the study used another organism, and not in the table's order.

Column: media-1.xlsx-EN450yne_process-Protein_name
Genes (1938): AAGAB AAMP AAR2 AARS1 AARS2 AARSD1 AASDHPPT ABCE1 ABCF1 ABCF2 ACAA1 ACAA2 ACADM ACADSB ACAT1 ACAT2 ACBD3 ACBD5 ACBD6 ACIN1 ACLY ACO2 ACOT2 ACOT7 ACOT8 ACOX1 ACP1 ACSL3 ACTB ACTC1 ACTG1 ACTL6A ACTMAP ACTN1 ACTN4 ACTR1A ACTR1B ACTR2 ACTR3 ADA ADAT2 ADD1 ADH5 ADI1 ADISSP ADK ADO ADPRS ADRM1 ADSL ADSS2 AFDN AGPS AHCY AHCYL1 AHNAK AHSA1 AIFM1 AIMP1 AIMP2 AIP AK1 AK2 AK6 AKAP12 AKAP13 AKAP8 AKAP8L AKIRIN2 AKR1A1 AKR1B1 AKR7A2 AKT1S1 ALB ALDH16A1 ALDH18A1 ALDH1B1 ALDH2 ALDH7A1 ALDH9A1 ALDOA ALDOC ALYREF AMOT ANAPC16 ANKHD1 ANKRD54 ANLN ANP32A ANP32B ANP32E ANXA11 ANXA2 ANXA5 ANXA7 AP2B1 AP3D1 APEH APEX1 API5 APIP APOL2 APPL1 APRT ARCN1 ARF1 ARFGAP1 ARFGAP3 ARFIP1 ARFIP2 ARHGDIA ARID1A ARID1B ARK2N ARL3 ARMC6 ARPC1A ARPC3 ARPC4 ARPC5 ARPIN AS3MT ASNS ASPSCR1 ASRGL1 ATG3 ATG4B ATIC ATP1A1 ATP2A2 ATP5F1A ATP5F1B ATP5IF1 ATP6V1A ATP6V1B2 ATP6V1E1 ATP6V1G1 ATP6V1H ATPAF1 ATXN10 ATXN2 ATXN2L ATXN3 AVEN BABAM1 BABAM2 BACC1 BAG2 BAG3 BAG4 BAG5 BAG6 BANF1 BAX BCAP31 BCAS2 BCCIP BCL10 BCL7C BCL9 BCLAF1 BET1 BICD2 BID BKGD BLMH BLOC1S3 BLOC1S4 BLVRA BOD1 BOD1L1 BOLA1 BOLA2 BOP1 BORCS6 BPNT1 BRAT1 BSDC1 BSG BTF3 BUB1B BUB3 BZW1 BZW2 C17orf75 C19orf25 C1QBP C1orf122 C1orf174 C1orf50 C1orf52 C2orf69 C5orf22 C8orf33 C9orf78 CA2 CA8 CACYBP CAD CALD1 CALR CAMK1 CAND1 CANX CAP1 CAPNS1 CAPRIN1 CAPZA1 CAPZA2 CAPZB CARHSP1 CARM1 CARMIL2 CARS1 CASC3 CASP2 CASP7 CASP8 CAST CBL CBR1 CBX3 CC2D1A CCAR1 CCAR2 CCDC117 CCDC12 CCDC124 CCDC22 CCDC28A CCDC47 CCDC50 CCDC6 CCDC85C CCDC9 CCDC91 CCDC97 CCS CCT2 CCT3 CCT4 CCT5 CCT6A CCT7 CCT8 CD2AP CD2BP2 CDC34 CDC37 CDC37L1 CDC42 CDC42EP4 CDC5L CDK1 CDK11B CDK2 CDK4 CDK5 CDK6 CDKN2A CDKN2AIP CDR2L CENPH CENPK CEP170 CEP43 CEP55 CFAP36 CFL1 CGGBP1 CHAC2 CHD4 CHEK2 CHERP CHMP1A CHMP4B CHMP5 CHORDC1 CHRAC1 CHTOP CIAO1 CIAO2B CIAPIN1 CISD2 CKAP4 CKAP5 CKB CKMT1A CLASP2 CLIC1 CLIC4 CLINT1 CLNS1A CLPP CLTA CLTB CLTC CLUH CMBL CMC4 CMPK1 CMSS1 CNBP CNN2 CNN3 CNOT12 CNOT2 CNOT7 CNOT9 CNP COA4 COA7 COASY COMMD2 COMT COPA COPB1 COPB2 COPE COPG1 COPS2 COPS3 COPS4 COPS5 COPS6 COPS7B COPS8 COPZ1 COQ8B CORO1B CORO1C COTL1 COX5A CPNE1 CPNE3 CPOX CPSF6 CREB1 CRKL CRTC1 CRTC2 CRTC3 CS CSDE1 CSE1L CSK CSN1S1 CSN2 CSN3 CSNK2A1 CSTB CSTF1 CSTF2 CSTF2T CTBP1 CTBP2 CTNNA1 CTPS1 CTSB CTTN CTTNBP2NL CTU2 CUTA CWC15 CXorf38 CYB5B CYB5R3 CYCS CYRIB DAP3 DARS1 DARS2 DAXX DAZAP1 DBN1 DBNL DCK DCPH1 DCPS DCTD DCTN1 DCTN2 DCTN4 DCTPP1 DCUN1D1 DCUN1D5 DCXR DDB1 DDI2 DDT DDX1 DDX17 DDX18 DDX19A DDX21 DDX39B DDX3X DDX46 DDX5 DDX50 DDX6 DECR1 DEK DENR DFFA DHX15 DHX9 DIAPH1 DIAPH2 DIS3 DLAT DLD DLG1 DLGAP4 DLGAP5 DNAAF2 DNAAF5 DNAJA1 DNAJA2 DNAJB1 DNAJC12 DNAJC2 DNAJC7 DNAJC9 DNM1L DNM2 DNMT1 DNPH1 DOHH DPH2 DPP3 DPYSL2 DPYSL3 DR1 DRAP1 DRG1 DSC1 DSG1 DSG2 DSP DSTN DTYMK DUS3L DUSP12 DUSP3 DUSP9 DUT DYNC1H1 DYNC1I2 DYNC1LI1 DYNC1LI2 DYNLL1 EBNA1BP2 ECHDC1 ECHS1 ECI1 ECI2 ECPAS EDC3 EDC4 EEA1 EEF1A1 EEF1A2 EEF1B2 EEF1D EEF1G EEF2 EFHD1 EFHD2 EFTUD2 EGLN1 EIF1 EIF1AD EIF1AX EIF2AK2 EIF2B1 EIF2B3 EIF2B4 EIF2S1 EIF2S2 EIF2S3 EIF3A EIF3B EIF3CL EIF3D EIF3E EIF3F EIF3G EIF3H EIF3I EIF3J EIF3K EIF3L EIF3M EIF4A1 EIF4B EIF4E EIF4EBP1 EIF4EBP2 EIF4G1 EIF4G2 EIF4G3 EIF4H EIF5 EIF5A EIF5B EIF6 ELAC2 ELAVL1 ELOA ELOB ELOC EMD EML4 EN2 ENAH ENO1 ENY2 EPB41 EPB41L2 EPN1 EPRS1 EPS15 EPS15L1 ERC1 ERCC6L ERH ERO1A ERP29 ERP44 ESD ESS2 ESYT1 ETF1 ETFA ETFB ETHE1 EWSR1 EXOSC3 EXOSC4 EXOSC5 EXOSC6 EXOSC7 EXOSC8 EZR FABP5 FADD FAF1 FAHD1 FAHD2A FAM114A2 FARSA FARSB FASN FASTKD4 FAU FBXO22 FDPS FEN1 FGFR1OP2 FH FHL1 FHOD1 FKBP10 FKBP15 FKBP1A FKBP3 FKBP4 FKBP5 FKBP7 FKBP8 FLAD1 FLNA FLNB FLYWCH2 FMR1 FNBP1 FNBP4 FNTB FOXK1 FOXO1 FOXO3 FOXO4 FSCN1 FTH1 FTO FTSJ3 FUBP1 FUBP3 FUS FXR1 FXR2 G3BP1 G6PD GAB1 GABPA GADD45GIP1 GAK GALK1 GAMT GANAB GAPDH GAPVD1 GARS1 GART GATAD2A GATAD2B GATD1 GCC1 GCDH GCFC2 GCLM GCN1 GDI1 GDI2 GEMIN2 GEMIN5 GEMIN6 GEMIN7 GET3 GFER GFM1 GFPT1 GGA1 GGCT GGH GIGYF2 GINS3 GLA GLCCI1 GLMN GLO1 GLOD4 GLRX GLRX3 GLRX5 GLS GLUD1 GLUL GMFB GMPS GNAI3 GNB1L GNPNAT1 GOLGA2 GOLGA3 GOLGA5 GOPC GORAB GORASP2 GOT1 GOT2 GPATCH11 GPATCH2 GPD1L GPHN GPI GPKOW GPRASP2 GPRIN1 GPS1 GPSM1 GPX1 GPX4 GRB2 GRHPR GRIPAP1 GRPEL1 GRSF1 GRWD1 GSPT1 GSR GSS GSTK1 GSTM3 GSTO1 GSTP1 GTF2E1 GTF2E2 GTF2I GTF3C5 GTF3C6 GTPBP3 GTSE1 GYG1 H2AC11 H2BC12 H4C1 HADH HADHA HADHB HARS1 HAT1 HAUS4 HAUS7 HBS1L HCCS HCFC1 HDAC1 HDAC2 HDDC2 HDGF HDGFL2 HDHD3 HDHD5 HDLBP HEATR3 HECTD1 HEXIM1 HGH1 HIBADH HIBCH HINT1 HINT2 HINT3 HIRIP3 HLA-A HLA-C HMBS HMCES HMGB1 HMGB2 HMGB3 HMGCL HMGCS1 HMMR HMOX2 HNRNPA1 HNRNPA2B1 HNRNPA3 HNRNPAB HNRNPC HNRNPD HNRNPDL HNRNPF HNRNPH1 HNRNPH2 HNRNPK HNRNPL HNRNPM HNRNPR HNRNPU HNRNPUL1 HNRNPUL2 HOOK3 HOXA10 HPRT1 HRNR HS1BP3 HSD17B10 HSD17B4 HSDL2 HSF1 HSP90AA1 HSP90AB1 HSP90B1 HSPA14 HSPA1A HSPA4 HSPA4L HSPA5 HSPA8 HSPA9 HSPB1 HSPBP1 HSPD1 HSPE1 HSPH1 HTATSF1 HUWE1 HYOU1 IAH1 IARS1 IARS2 IBA57 IDE IDH1 IDH2 IDH3A IDH3B IDI1 IFT27 IFT74 IGBP1 IGF2BP1 IGF2BP3 IK IKBKG ILF2 ILF3 ILKAP IMPDH1 IMPDH2 INA INTS14 IPO4 IPO5 IPO7 IPO9 IQGAP1 IQSEC3 IRAK1 IRF2BP1 IRF2BP2 IRF2BPL IRGQ IRS4 ISOC1 ISOC2 IST1 ISYNA1 ITGB1 ITPA ITPK1 IWS1 JMJD6 JPT2 JUN JUP KARS1 KCTD12 KDM3B KHDRBS1 KHSRP KIF2C KIF5B KLC1 KLC2 KLC4 KPNA1 KPNA2 KPNA4 KPNB1 KPRP KRI1 KRT1 KRT10 KRT14 KRT16 KRT17 KRT2 KRT5 KRT6B KRT9 KTN1 KXD1 KYAT3 LACTB2 LAP3 LARP1 LARP4 LARP4B LARP7 LARS1 LAS1L LASP1 LCMT1 LDHA LDHB LEMD3 LEO1 LGALS1 LIMA1 LIMD1 LIN28B LIN7A LMAN2 LMO7 LOC102724023 LOC102724594 LONP1 LPCAT1 LPP LRPPRC LRRC40 LRRC47 LRRC59 LRRFIP1 LSM12 LSM14A LSM14B LSM4 LTA4H LTV1 LUC7L LUC7L2 LUC7L3 LUZP1 LYAR LYPLA1 LYPLAL1 LYRM7 LYSMD1 LYSMD3 LYZ LZTFL1 MAGED2 MAGOH MAML1 MAP1B MAP1S MAP2K1 MAP2K2 MAP2K4 MAP2K6 MAP3K7 MAP4 MAP7D3 MAPK1 MAPK3 MAPK9 MAPKAPK3 MAPRE1 MAPRE2 MAPT MARCKS MARCKSL1 MARS1 MAT2A MAT2B MATR3 MAVS MBD3 MBNL1 MCAT MCCC1 MCCC2 MCM2 MCM3 MCM4 MCM5 MCM6 MCM7 MCMBP MCRIP2 MCTS1 MDC1 MDH1 MDH2 ME2 MED15 MED26 MED4 MED8 MEPCE METAP1 METTL14 METTL2A MGME1 MIA2 MIA3 MICALL1 MID1IP1 MIF MINDY3 MINPP1 MLF2 MMAB MOB1B MOB4 MOCS2 MORF4L2 MPI MPP1 MPST MRFAP1 MRI1 MRPL11 MRPL44 MRPL50 MRPS18B MRPS27 MRPS31 MRPS35 MRTFB MSH2 MSH6 MSN MSRB2 MSTO1 MTA2 MTAP MTDH MTFR1L MTHFD1 MTHFD1L MTPN MTREX MVB12A MVD MYBBP1A MYG1 MYH10 MYH9 MYL1 MYL12B MYL6 NAA10 NAA15 NAA30 NAA38 NAA50 NACA NADK2 NAE1 NAF1 NAMPT NANS NAP1L1 NAP1L4 NAPA NARS1 NASP NAXE NCAPD2 NCAPG NCAPH NCBP1 NCDN NDE1 NDRG1 NDRG2 NDRG3 NDUFA8 NDUFAF4 NDUFS3 NECAP1 NECAP2 NELFA NELFB NELFCD NELFE NFATC2IP NFU1 NHERF1 NHLRC2 NIBAN2 NIF3L1 NIFK NISCH NIT1 NIT2 NKRF NME1 NME2 NME6 NMT1 NONO NOP16 NOP2 NOPCHAP1 NOSIP NPEPPS NPM1 NPM3 NRBF2 NRBP1 NRDC NSDHL NSMCE3 NSUN2 NSUN6 NT5C3B NT5DC1 NTMT1 NTPCR NUB1 NUBP1 NUBP2 NUCB2 NUCLEOLIN NUDC NUDCD2 NUDT1 NUDT11 NUDT4 NUDT5 NUDT8 NUDT9 NUF2 NUFIP2 NUP153 NUP155 NUP50 NUP54 NUP58 NUP62 NUP88 NUP93 NUTF2 NXN OAT OGA OGFR OGT OLA1 OPA1 OPTN OSBP OSGEP OTUB1 OTUD5 OTUD6B OTULIN OVCA2 OXCT1 P4HB PA2G4 PABIR1 PABIR2 PABPC1 PABPC4 PACSIN2 PAF1 PAFAH1B2 PAFAH1B3 PAICS PAIP1 PAK2 PALM2AKAP2 PAPOLA PAPSS1 PARD3 PARK7 PARN PARP1 PATL1 PAWR PAXX PBDC1 PBK PC PCBD1 PCBP1 PCBP2 PCBP3 PCCA PCMT1 PCNA PCYT1A PCYT2 PDAP1 PDCD2L PDCD4 PDCD5 PDCD6IP PDE12 PDHA1 PDHB PDHX PDIA3 PDIA4 PDIA6 PDLIM1 PDRG1 PDS5A PEBP1 PEF1 PEG10 PEPD PES1 PEX14 PEX19 PFAS PFDN2 PFDN4 PFKP PFN1 PFN2 PGAM1 PGD PGK1 PGLS PGM3 PGP PGRMC1 PGRMC2 PHACTR4 PHAX PHF3 PHF6 PHF8 PHGDH PHPT1 PIK3C2A PIN1 PITHD1 PITPNA PITPNB PITRM1 PKM PKN1 PLIN3 PLOD3 PLPBP PLS3 PM20D2 PMF1 PML PMM2 PMPCA PMPCB PNN PNP PNPO PNPT1 POGLUT3 POLA2 POLD1 POLDIP2 POLE3 POLR1C POLR2M POTEI POU2F1 PPA1 PPA2 PPAT PPCDC PPFIA1 PPIA PPIB PPID PPIF PPIH PPIL4 PPM1A PPM1B PPM1G PPME1 PPP1CA PPP1R12A PPP1R12C PPP1R18 PPP1R2 PPP1R9B PPP2CB PPP2R1A PPP2R1B PPP2R2A PPP2R5D PPP3CA PPP4C PPP4R2 PPP5C PPP6R1 PPP6R3 PQBP1 PRC1 PRDX1 PRDX2 PRDX3 PRDX4 PRDX5 PRDX6 PREP PRIM2 PRKAB1 PRKAR1A PRKAR2A PRKCSH PRKDC PRMT1 PRMT3 PRMT5 PROSER2 PRPF19 PRPF40A PRPF6 PRPF8 PRPS1 PRPS2 PRPSAP1 PRPSAP2 PRRC1 PRRC2A PRRC2B PRRC2C PRXL2A PSAT1 PSIP1 PSMA1 PSMA2 PSMA3 PSMA4 PSMA5 PSMA6 PSMA7 PSMB1 PSMB2 PSMB3 PSMB4 PSMB5 PSMB6 PSMB7 PSMC1 PSMC2 PSMC3 PSMC4 PSMC5 PSMC6 PSMD1 PSMD10 PSMD11 PSMD12 PSMD13 PSMD14 PSMD2 PSMD3 PSMD4 PSMD6 PSMD7 PSMD8 PSMD9 PSME1 PSME2 PSME3 PSME3IP1 PSMF1 PSMG1 PSMG3 PSPC1 PTBP1 PTGES3 PTPA PTPN1 PTPN11 PUF60 PUM1 PURA PURB PUS1 PUS7 PYCR1 PYCR2 PYGL QARS1 QKI QRICH1 QRSL1 QTRT2 R3HCC1L RAB11A RAB11FIP1 RAB14 RAB1A RAB1B RAB21 RAB2A RAB5C RAB7A RABEP1 RABEP2 RABGGTA RABGGTB RAC1 RACK1 RAD23B RAD50 RAE1 RAI14 RALA RAN RANBP1 RANBP3 RANBP9 RANGAP1 RAP1GDS1 RARS1 RAVER1 RBBP4 RBBP7 RBM12 RBM17 RBM25 RBM26 RBM27 RBM33 RBM39 RBM4 RBM42 RBM6 RBM8A RBMX RCC1 RCC2 RCN1 RCOR1 RDX REEP5 RELA RFC2 RFC3 RFC4 RHOA RILPL1 RIMOC1 RING1 RIPK2 RNASEH2A RNF113A RNF114 RNF14 RNF20 RNF214 RNF220 RNF25 RNF40 RNF7 RNH1 RNMT RNPEP RNPS1 RO60 RPA1 RPA2 RPA3 RPAP2 RPAP3 RPIA RPL10 RPL10A RPL11 RPL12 RPL13 RPL13A RPL14 RPL15 RPL17 RPL18 RPL18A RPL19 RPL21 RPL22 RPL23 RPL23A RPL24 RPL26 RPL27 RPL27A RPL28 RPL29 RPL3 RPL30 RPL31 RPL32 RPL34 RPL35 RPL35A RPL36 RPL36A RPL37 RPL37A RPL38 RPL39 RPL4 RPL5 RPL6 RPL7 RPL7A RPL8 RPL9 RPLP0 RPLP1 RPN1 RPRD1A RPRD1B RPRD2 RPS10 RPS11 RPS12 RPS13 RPS14 RPS15A RPS16 RPS17 RPS18 RPS19 RPS2 RPS20 RPS21 RPS25 RPS26 RPS27 RPS27A RPS28 RPS3 RPS3A RPS4X RPS5 RPS6 RPS6KA3 RPS6KB1 RPS7 RPS8 RPS9 RPSA RRM1 RRP1 RRP12 RRP15 RRP1B RSL1D1 RTCA RTCB RTF1 RTN3 RTN4 RTRAF RUFY1 RUVBL1 RUVBL2 S100A11 SAAL1 SAE1 SAFB SAMD4B SAMHD1 SAP30BP SAR1A SARNP SARS1 SARS2 SART3 SBDS SCAF8 SCAMP3 SCFD1 SCLY SCP2 SCRIB SCRN1 SCRN3 SDE2 SDHA SDHAF2 SEC13 SEC16A SEC22B SEC23IP SEC24A SEC24C SEC31A SEC61B SELENBP1 SEPHS1 SEPHS2 SEPTIN11 SEPTIN2 SEPTIN7 SEPTIN9 SERBP1 SERPINB6 SERPINH1 SET SF1 SF3A1 SF3A3 SF3B1 SF3B2 SF3B3 SF3B4 SF3B6 SFPQ SFR1 SGTA SGTB SH3GL1 SH3GLB1 SH3GLB2 SHC1 SHMT2 SHTN1 SIKE1 SIN3A SIRAL1 SIRT1 SIX4 SKA1 SKA3 SKIC8 SKP1 SLAIN2 SLBP SLC1A5 SLC3A2 SLC4A1AP SLC7A6OS SLIRP SLK SMAD2 SMAP1 SMAP2 SMARCC1 SMARCE1 SMC1A SMC2 SMC4 SMN1 SMNDC1 SNAP23 SNAPIN SND1 SNRNP200 SNRNP70 SNRPA1 SNRPB SNRPD2 SNRPD3 SNRPE SNRPF SNU13 SNW1 SNX1 SNX12 SNX2 SNX3 SNX5 SNX6 SNX9 SOD1 SOD2 SORD SOWAHC SOX17 SPAG7 SPAG9 SPART SPC24 SPC25 SPCS2 SPDL1 SPECC1 SPR SPTAN1 SQSTM1 SRM SRP14 SRP19 SRP68 SRP72 SRP9 SRPK1 SRPRA SRPRB SRRM2 SRRT SRSF1 SRSF2 SRSF3 SRSF5 SRSF6 SRSF7 SSB SSNA1 ST13 STAMBP STARD7 STAT1 STAU1 STEEP1 STIP1 STK24 STK26 STK39 STMN1 STOML2 STRAP STRN STRN4 STUB1 STX12 STX17 STX7 STX8 STXBP4 SUB1 SUCLG2 SUGP1 SUGT1 SUMO1 SUMO2 SURF4 SYAP1 SYNCRIP SYNRG TACC1 TACC3 TACO1 TADA3 TAF10 TAF7 TAF7L TAGLN2 TALDO1 TARBP2 TARDBP TARS1 TBC1D13 TBC1D15 TBC1D4 TBCA TBCB TBCC TBCE TCEA1 TCEAL1 TCEAL4 TCEAL6 TCERG1 TCOF1 TCP1 TCP11L1 TECR TEPSIN TERF2IP TFAM TFG THOC3 THOP1 THTPA THUMPD1 THUMPD3 THYN1 TIAL1 TIGAR TIMCC TIMM44 TIMM50 TIPRL TJAP1 TK1 TKT TLN1 TMA16 TMED1 TMED10 TMED7 TMED8 TMEM109 TMEM263 TMF1 TMOD1 TMOD3 TMPO TMX1 TNIP1 TNPO1 TNRC6B TOE1 TOLLIP TOM1 TOMM34 TOMM70 TOR1AIP2 TOX4 TP53BP1 TPD52L2 TPI1 TPM2 TPM3 TPM4 TPR TPT1 TPX2 TRAFD1 TRAP1 TRIM28 TRIP13 TRIP6 TRIR TRMT10A TRMT10C TRMT112 TRMT1L TRMT2A TRMT6 TSC22D2 TSFM TSG101 TSLIG3B TSN TSR1 TSR2 TSSC4 TST TTC1 TTC33 TTC4 TTLL12 TUBA1C TUBA4A TUBB TUBB2A TUBB3 TUBB4B TUBB6 TUBG1 TUFM TWF1 TWF2 TXLNA TXLNG TXN TXN2 TXNDC12 TXNDC15 TXNDC17 TXNDC5 TXNL1 TXNRD1 TYMS U2AF2 UAP1 UBA1 UBA2 UBA3 UBA5 UBA52 UBA6 UBAP1 UBAP2 UBAP2L UBE2D3 UBE2E1 UBE2H UBE2I UBE2K UBE2L3 UBE2M UBE2N UBE2O UBE2Q1 UBE2S UBE2V1 UBFD1 UBLCP1 UBQLN4 UBR7 UBXN1 UBXN4 UBXN7 UCHL1 UCHL3 UCHL5 UCK2 UFC1 UIMC1 UMPS UNC45A UPF1 UPF3B UQCRH URI1 UROD USO1 USP10 USP14 USP15 USP16 USP19 USP39 USP5 USP7 UTP14A VAPA VAPB VARS1 VASP VAT1 VBP1 VCL VCP VDAC2 VIM VPS29 VPS35 VPS4A VTA1 WAC WAPL WARS1 WASF2 WASHC2A WASL WBP11 WDR1 WDR26 WDR44 WDR77 WNK1 WTAP XIAP XPNPEP1 XPO1 XPO5 XRCC4 XRCC5 XRCC6 XRN2 YAE1 YAP1 YARS1 YARS2 YBX1 YBX3 YEATS4 YJU2 YLPM1 YRDC YWHAB YWHAE YWHAG YWHAH YWHAQ YWHAZ ZC3H14 ZC3H15 ZC3H4 ZC3HAV1 ZC3HAV1L ZC3HC1 ZCCHC8 ZFYVE16 ZNF207 ZNF281 ZNF318 ZNF326 ZNF428 ZNF503 ZNF598 ZNF703 ZNG1B ZNHIT2 ZNRD2 ZW10 ZWINT ZYX

Column: media-6.xlsx-Nsp14_vs_GFP-gene
Genes (406): ACTB ACTG1 ADISSP AGK AGL AIFM1 AIP AKAP8L ALB ALDH18A1 ALDOA AMOT ANXA5 ARID1B ATAD3A ATAD3B ATP1A1 ATP5F1A ATP5F1B ATP5F1C ATP5PD ATP5PO ATXN2L AUTS2 AXIN1 BAG2 BANF1 BOLA2 BSG BUB3 C1QBP CA2 CACYBP CAD CALM1 CALR CALU CANX CCNT1 CCNT2 CCT2 CCT3 CCT4 CCT5 CCT6A CCT7 CCT8 CDK9 CELF1 CEP170 CFL1 CKAP4 CKB CLPB COPB1 COX6B1 COXFA4 CPSF6 CPSF7 CRKL CSN1S1 CSNK1D CSNK1E CSTB CTPS1 CTTN DCAF10 DCAF7 DDB1 DDX19A DDX3X DDX41 DDX42 DDX5 DDX6 DHX15 DHX9 DNAJA1 DNAJA2 DNAJA3 DNAJB11 DNAJB6 DNAJC7 DOCK7 DPM1 DUT DYRK1A EEF1A1 EEF1B2 EEF1D EEF1G EEF2 EIF1AX EIF4A1 EIF5 EIF5A EMD ENO1 ERAL1 ERP44 FAM76A FAM76B FARSA FASN FAU FBL FLNA FOXG1 FRG1 GAPDH GART GATA6 GLA GLB1 GLOD4 GLRX5 GLUD1 GOT2 GPX4 GRN H1-4 H2AC4 H2BC12 HACD3 HADHA HADHB HAX1 HEXIM1 HMGB1 HMGB2 HNRNPA1 HNRNPA2B1 HNRNPC HNRNPDL HNRNPF HNRNPH1 HNRNPK HNRNPL HNRNPM HNRNPR HNRNPU HPRT1 HSP90AA1 HSP90AB1 HSP90B1 HSPA1A HSPA4 HSPA5 HSPA8 HSPA9 HSPB1 HSPD1 HSPE1 HSPH1 IMMT IMPDH2 IQSEC1 IRS4 KHSRP KPNB1 KRT1 KRT10 KRT14 KRT16 KRT2 KRT6B KRT9 LANCL1 LANCL2 LDHA LDHB LMNB1 LRPAP1 LRRC59 LSM12 LUC7L2 MATR3 MCCC2 MCM5 MCM7 MDH2 MEPCE MLF2 MTHFD1 NACA NAP1L1 NDUFA5 NDUFS8 NKRF NME2 NONO NPM1 NSRP1 NUCLEOLIN NUDT21 NUFIP2 NUP93 OAT P4HB PA2G4 PABPC1 PARK7 PARP1 PCBD1 PCBD2 PCBP1 PCBP2 PCMT1 PCNA PDIA3 PFN1 PGAM5 PGRMC1 PHB1 PHB2 PHF6 PHGDH PHKA1 PHKA2 PHKG2 PKM PLS3 PPA1 PPIA PPIB PPIL4 PPP1CC PPP1R10 PPP2CB PPP2R1A PPP2R2A PRDX1 PRDX2 PRDX3 PRDX4 PRDX6 PRKCSH PRKDC PRPS1 PRPS2 PSMA1 PSMA4 PSMA5 PSMA7 PSMB1 PSMB5 PSMC3 PSMC4 PSMC5 PSMC6 PSPC1 PTBP1 PUF60 PYCR2 QPCTL RACK1 RAD23B RAN RANGAP1 RBM25 RBM27 RBM33 RBM39 RCN1 RCN2 RO60 RPL10 RPL12 RPL14 RPL15 RPL17 RPL18 RPL21 RPL22 RPL22L1 RPL23 RPL23A RPL24 RPL27 RPL27A RPL3 RPL30 RPL32 RPL35A RPL38 RPL4 RPL5 RPL6 RPL7 RPL7A RPLP0 RPLP1 RPLP2 RPS10 RPS11 RPS12 RPS13 RPS14 RPS15A RPS16 RPS17 RPS18 RPS19 RPS2 RPS20 RPS21 RPS23 RPS24 RPS25 RPS27 RPS27L RPS29 RPS3 RPS3A RPS4X RPS6 RPS7 RPS8 RPS9 RPSA RTCB RUVBL1 RUVBL2 SDF4 SDHA SEC16A SENP1 SENP2 SERBP1 SERPINH1 SET SF1 SF3B2 SF3B3 SF3B4 SFPQ SKIC8 SLC25A1 SLC25A10 SLC25A11 SLC25A13 SLC25A3 SLC25A5 SLC25A6 SLC39A10 SLC3A2 SMAD4 SMARCC1 SNRPB SNRPD2 SNRPD3 SRSF3 SSB SSBP1 ST13 STIP1 STK38 STOML2 SUB1 TACO1 TARDBP TCP1 TIMM10 TIMM50 TIMM9 TKT TMA16 TMLHE TMPO TOP1 TOX4 TPI1 TPM3 TPP1 TRAP1 TRIM21 TUBA1B TUBA4A TUBB TUBB2B TUBB4A TUBB4B TUBB6 TUFM TXN TXNDC5 UBB UBL5 UGGT1 UQCRC2 VCP VDAC1 VDAC2 VIM WARS2 WDR82 XRCC5 XRCC6 XRN2 YBX1 YWHAE YWHAQ YWHAZ YY1 YY2 ZC3HAV1L

Column: media-6.xlsx-JC19_and_NB001_IPs-gene
Genes (533): ACAA2 ACAT1 ACLY ACOX1 ACTB ACTN4 ADRM1 AHCY AIFM1 AIP AKAP8 AKAP8L AKR7A2 ALB ALDH1B1 ALYREF AMOT ANXA2 APOD ARCN1 ARMC6 ATP1A1 ATP5F1A ATP5F1B ATP5F1C ATXN2L AZGP1 BAG2 BAG6 BCAP31 BCLAF1 BIRC6 BOLA2 C4B CAD CANX CAPRIN1 CAPZA2 CCAR2 CCT2 CCT3 CCT4 CCT5 CCT6A CCT7 CCT8 CD59 CDC42EP1 CDK1 CDK4 CDKN2A CEP170 CHERP CIRBP CISD3 CKB CKMT1A CLNS1A CLPB CLTC CLU CLUH CNOT1 COPB1 COPB2 COQ8B CP CPOX CRKL CRTC2 CSN1S1 CSTB CTSD CTTN DARS1 DCAF10 DCAF7 DCAF8 DDB1 DDX1 DDX17 DDX20 DDX3X DDX5 DDX6 DHRS4 DHX15 DHX36 DHX9 DNAJA1 DNAJA2 DNAJA3 DNAJB1 DNAJB11 DNAJB6 DNAJC7 DOCK7 DSP EEF1A1 EEF1B2 EEF1D EEF1G EEF2 EFTUD2 EIF3A EIF3B EIF3CL EIF3D EIF3G EIF3H EIF3I EIF3L EIF4A1 EIF4B EIF4E2 EIF4G1 EIF5A ELAVL1 ELP1 ENO1 EPRS1 ERH ERP44 ETFA ETFB EWSR1 FABP5 FASN FAU FECH FHL1 FKBP4 FLNA FMR1 FUBP3 FUS FXR1 FXR2 G3BP1 G3BP2 GAPDH GAPVD1 GART GCDH GEMIN2 GEMIN4 GEMIN5 GEMIN6 GEMIN8 GGT1 GIGYF2 GLRX GNB1 GSTO1 GTF2I GUSB H1-4 H2BC12 H4C1 HADHA HADHB HAX1 HDAC2 HECTD1 HNRNPA1 HNRNPA2B1 HNRNPA3 HNRNPC HNRNPD HNRNPF HNRNPH1 HNRNPH2 HNRNPH3 HNRNPK HNRNPL HNRNPM HNRNPR HNRNPU HNRNPUL1 HPRT1 HSD17B4 HSP90AA1 HSP90AB1 HSPA1A HSPA5 HSPA8 HSPA9 HSPB1 HSPD1 HSPE1 HSPH1 HUWE1 IARS1 IGF2BP1 IGF2BP3 ILF3 IMPDH2 IPO4 IPO5 IRS4 JCHAIN KCNAB2 KHDRBS1 KHSRP KIF11 KPNA2 KPNB1 KPRP KRT1 KRT10 KRT14 KRT16 KRT17 KRT19 KRT2 KRT5 KRT6A KRT6B KRT77 KRT79 KRT9 LALBA LARP1 LARP4 LARP4B LDHB LOC102724594 LRG1 LRPPRC LSM14A LSM14B LTF LUC7L2 LYZ MARCKS MARS1 MATR3 MCM3 MDN1 MRPS27 MSI1 MTHFD1 MTHFD2 MYCBP MYH9 MYL12B NAA15 NACA NAP1L1 NDUFA5 NDUFAF2 NDUFAF3 NIPSNAP1 NME1 NME3 NME4 NONO NPM1 NQO2 NT5DC2 NTPCR NUCB2 NUCLEOLIN NUDC NUFIP2 NXF1 OBI1 OTUD4 P4HB PABPC1 PABPC4 PAICS PARK7 PCBP1 PCBP2 PCMT1 PDCD5 PDIA6 PECR PFDN2 PFDN6 PFN1 PGRMC1 PHGDH PHKG2 PIGR PIN1 PIP PKM POLDIP3 POLR2B PPIA PPIB PPP1CA PPP2CA PPP2R1A PPP2R2A PPP5C PRDX1 PRDX2 PRDX3 PRDX5 PRDX6 PRKCSH PRMT1 PRMT5 PRPF19 PRPF31 PRRC2A PRRC2B PRRC2C PSMA1 PSMA2 PSMA3 PSMA4 PSMA5 PSMA6 PSMA7 PSMB1 PSMB2 PSMB3 PSMB4 PSMB5 PSMB6 PSMC1 PSMC2 PSMC3 PSMC4 PSMC5 PSMC6 PSMD1 PSMD10 PSMD11 PSMD12 PSMD13 PSMD14 PSMD2 PSMD3 PSMD4 PSMD6 PSMD7 PSMD8 PTBP1 PTGES3 PYCR1 PYCR2 PYCR3 RAB1A RACK1 RAD23B RAMAC RAN RANBP1 RANGAP1 RARS1 RAVER1 RBBP7 RBM10 RBM14 RBM17 RBM26 RBM3 RBM39 RBM4 RBMX RCN2 RIOK1 RNF126 RNMT RPA1 RPA2 RPA3 RPL10 RPL10A RPL11 RPL12 RPL13 RPL14 RPL15 RPL18A RPL19 RPL21 RPL22 RPL22L1 RPL23 RPL23A RPL24 RPL27A RPL28 RPL3 RPL30 RPL31 RPL32 RPL38 RPL4 RPL5 RPL6 RPL7 RPL7A RPL8 RPL9 RPLP0 RPLP2 RPS10 RPS11 RPS12 RPS14 RPS16 RPS17 RPS18 RPS19 RPS2 RPS20 RPS25 RPS27 RPS27A RPS3 RPS3A RPS4X RPS5 RPS6 RPS8 RPS9 RPSA RTCB RTRAF RUVBL1 RUVBL2 S100A14 S100A2 S100A8 S100A9 SAFB SAR1A SCAF11 SCAF8 SDF4 SEC13 SERBP1 SERPINB3 SERPINH1 SF1 SF3B1 SF3B2 SF3B3 SFPQ SGTA SH3GL1 SH3GLB1 SIRT1 SLC25A5 SLIRP SMN1 SNRNP200 SNRNP70 SNRPB SNRPD2 SNRPF SPART SPTAN1 SRP9 SRRT SRSF3 SSBP1 ST13 STIP1 STK38 STOML2 STRAP STUB1 SYAP1 SYNCRIP TAB1 TARDBP TCP1 TFAM THRAP3 TIMM44 TIMM50 TIMM8A TMEM263 TMPO TNPO1 TPD52L2 TPM3 TRAP1 TRIM21 TRIM28 TRMT112 TSLIG3A TSLIG3B TTC1 TUBA1B TUBA1C TUBA4A TUBB TUBB2B TUBB3 TUBB4A TUBB4B TUBB6 TUFM TXN TXNDC12 TXNDC5 U2AF2 UBA1 UBAP2L UBL4A UBQLN1 UBR4 UBR5 UCHL5 UPF1 USP10 USP24 USP5 USP9X VAT1 VCP VIM WDR26 WDR77 XPO1 XRCC5 XRCC6 XRN2 YBX1 YBX3 YTHDF2 YWHAE YWHAZ ZNF598

Column: media-6.xlsx-JC19_IP_with_Glygly_search-gene
Genes (695): ACAA2 ACAT1 ACLY ACOX1 ACOX3 ACTB ACTN4 ADRM1 AHCY AIFM1 AIMP1 AIP AKAP8 AKAP8L ALB ALDH1B1 ALKBH5 ALYREF AMOT ARCN1 ARFIP1 ARHGAP5 ARL6IP1 ARL6IP5 ARMC6 ATP1A1 ATP5F1A ATP5F1B ATP5F1C ATP6V1A ATP6V1H ATXN2L BAG2 BAG6 BCAP31 BCLAF1 BIRC6 BOLA2 BRAT1 C1QBP CACYBP CAD CALM1 CANX CAPRIN1 CAPZA2 CARM1 CCAR2 CCT2 CCT3 CCT4 CCT5 CCT6A CCT7 CCT8 CD99 CDC37 CDC42EP1 CDK1 CDKN2A CEP170 CFL1 CHCHD1 CHCHD4 CHERP CHORDC1 CIP2A CIRBP CISD3 CKB CLASP2 CLNS1A CLPB CLTB CLTC CLUH CNOT1 CNOT11 COMMD9 COPB1 COPE COPS8 COQ8A COQ8B COX11 COX5A COXFA4 CPOX CPSF1 CRKL CRTC2 CSN1S1 CSNK2A1 CSTB CTNND1 CTTN DARS1 DBR1 DCAF10 DCAF7 DCAF8 DDB1 DDX1 DDX17 DDX20 DDX21 DDX3X DDX5 DDX6 DHRS4 DHX15 DHX36 DHX9 DIABLO DNAJA1 DNAJA2 DNAJA3 DNAJB1 DNAJB11 DNAJB6 DNAJC7 DOCK7 DYNLL1 DYNLRB1 EEF1A1 EEF1B2 EEF1D EEF1G EEF2 EFTUD2 EIF3A EIF3B EIF3CL EIF3D EIF3E EIF3F EIF3G EIF3H EIF3I EIF3L EIF4A1 EIF4B EIF4E EIF4E2 EIF4G1 EIF4H EIF5 EIF5A ELAVL1 ELOB ELOC ENO1 ENY2 EPRS1 ERAL1 ERH ERP44 ETFA ETFB EWSR1 EXOSC7 EXOSC9 FAM114A2 FASN FASTKD4 FAU FBL FECH FHL1 FIP1L1 FKBP4 FLNA FMR1 FUBP1 FUBP3 FUS FXR1 FXR2 G3BP1 G3BP2 GAPDH GAPVD1 GAR1 GART GCDH GEMIN2 GEMIN4 GEMIN5 GEMIN6 GEMIN7 GEMIN8 GIGYF2 GLMN GLRX3 GMPS GNB1 GNB2 GPI GRN GRWD1 GTF2I H1-4 H2AC4 H2BC12 H4C1 HADHA HADHB HAUS8 HAX1 HBA1 HCFC1 HDAC2 HECTD1 HNRNPA0 HNRNPA1 HNRNPA2B1 HNRNPA3 HNRNPC HNRNPD HNRNPF HNRNPH1 HNRNPH2 HNRNPH3 HNRNPK HNRNPL HNRNPM HNRNPR HNRNPU HNRNPUL1 HPRT1 HSD17B4 HSP90AA1 HSP90AB1 HSPA1A HSPA1L HSPA5 HSPA8 HSPA9 HSPB1 HSPD1 HSPE1 HSPH1 HUWE1 IARS1 IDH3B IGF2BP1 IGF2BP3 ILF2 ILF3 IMPDH2 IPO4 IPO5 IPO7 IQSEC1 IRS4 KARS1 KCNAB2 KHDRBS1 KHSRP KIF11 KIF1C KIF5B KPNA2 KPNB1 KRT1 KRT10 KRT14 KRT2 KRT5 KRT6A KRT86 KRT9 LALBA LARP1 LARP4 LARP4B LDHA LDHB LLGL1 LOC102724594 LRPPRC LRRC59 LSM14A LSM14B LSM3 LUC7L2 LYPLA1 LYPLA2 LYPLAL1 LYZ MARCKS MARS1 MATR3 MCM3 MDN1 MIF MLF2 MLLT11 MMS19 MOB4 MOGS MRPL12 MRPS27 MSI1 MSI2 MTHFD1 MTHFD2 MYCBP MYH9 MYL12B MYL6 NAA10 NAA15 NACA NAP1L1 NDUFA5 NDUFAF2 NDUFAF3 NDUFS2 NDUFS3 NDUFS8 NIPSNAP1 NIPSNAP2 NME1 NME2 NME3 NME4 NONO NPM1 NQO2 NT5DC2 NTPCR NUCLEOLIN NUDC NUFIP2 NUP205 NUP54 NUP93 NXF1 OBI1 OTUD4 P4HB PABPC1 PABPC4 PAICS PARK7 PBDC1 PCBP1 PCBP2 PCMT1 PDCD5 PDCD6IP PDHB PDIA4 PDIA6 PECR PFDN1 PFDN2 PFDN4 PFDN6 PFN1 PGAM5 PGRMC1 PHF5A PHGDH PHKA1 PHKG2 PIN1 PKM PLS3 POLD1 POLDIP3 POLR1C POLR2B POLR2C PPFIA3 PPIA PPP1CA PPP2CA PPP2R1A PPP2R2A PPP5C PPP6C PRDX1 PRDX2 PRDX3 PRDX4 PRDX5 PRDX6 PRKCSH PRMT1 PRMT5 PRPF19 PRPF31 PRPF8 PRRC1 PRRC2A PRRC2B PRRC2C PRSS3 PSAP PSMA1 PSMA2 PSMA3 PSMA4 PSMA5 PSMA6 PSMA7 PSMB1 PSMB2 PSMB3 PSMB4 PSMB5 PSMB6 PSMC1 PSMC2 PSMC3 PSMC4 PSMC5 PSMC6 PSMD1 PSMD10 PSMD11 PSMD12 PSMD13 PSMD14 PSMD2 PSMD3 PSMD4 PSMD6 PSMD7 PSMD8 PSME3 PSPC1 PTBP1 PTGES3 PTGR3 PTPMT1 PYCR1 PYCR2 PYCR3 RAB11A RAB1A RAB35 RAB7A RAD23B RAE1 RAF1 RAI1 RAMAC RAN RANBP1 RANGAP1 RARS1 RAVER1 RBBP7 RBFOX2 RBM10 RBM14 RBM17 RBM26 RBM3 RBM39 RBM4 RBM6 RBMX RCN2 RHOC RIOK1 RNF126 RNMT RO60 RPA1 RPA2 RPA3 RPL10 RPL10A RPL11 RPL12 RPL13 RPL13A RPL14 RPL15 RPL18 RPL18A RPL19 RPL21 RPL22 RPL22L1 RPL23 RPL23A RPL24 RPL27 RPL27A RPL28 RPL29 RPL3 RPL30 RPL31 RPL32 RPL34 RPL35 RPL35A RPL36 RPL38 RPL39 RPL4 RPL5 RPL6 RPL7 RPL7A RPL8 RPL9 RPLP0 RPLP1 RPLP2 RPS10 RPS11 RPS12 RPS14 RPS15A RPS16 RPS17 RPS18 RPS19 RPS2 RPS20 RPS21 RPS24 RPS25 RPS26 RPS27 RPS27A RPS27L RPS28 RPS3 RPS3A RPS4X RPS5 RPS6 RPS7 RPS8 RPS9 RPSA RTCB RTRAF RUVBL1 RUVBL2 SAFB SAR1A SCAF11 SCAF8 SDF2L1 SDF4 SDR39U1 SEC13 SEC23A SERBP1 SERPINH1 SF1 SF3B1 SF3B2 SF3B3 SF3B4 SF3B6 SFPQ SGTA SH3GL1 SH3GLB1 SIRT1 SKIC8 SKP1 SLC25A5 SLC3A2 SLIRP SMN1 SNRNP200 SNRNP70 SNRPB SNRPC SNRPD1 SNRPD2 SNRPD3 SNRPE SNRPF SPART SPTAN1 SPTLC1 SRP14 SRP9 SRRT SRSF2 SRSF3 SRSF7 SSB SSBP1 ST13 STATH STAU1 STIP1 STK38 STK38L STOML2 STRAP STUB1 SYAP1 SYNCRIP TAB1 TAF15 TARDBP TARS2 TCERG1 TCP1 TFAM TFG THOC3 THRAP3 TIMM13 TIMM44 TIMM50 TIMM8A TKT TMED10 TMEM263 TMEM33 TMPO TNPO1 TPD52L2 TPI1 TPM3 TRAP1 TRIM21 TRIM28 TRIP6 TRMT112 TSLIG3A TSLIG3B TSSC4 TTC1 TTC4 TTLL12 TUBA1C TUBA3C TUBA4A TUBB TUBB2A TUBB2B TUBB3 TUBB4A TUBB4B TUBB6 TUBG1 TUBGCP2 TUFM TXN TXNDC12 TXNDC5 U2AF2 UBA1 UBAP2L UBL4A UBQLN1 UBQLN2 UBQLN4 UBR4 UBR5 UCHL5 UPF1 USP10 USP15 USP24 USP5 USP9X VAT1 VCP VIM VPS4A WDR26 WDR77 WRNIP1 WTAP XPO1 XRCC5 XRCC6 XRN2 XTBD1 YBX1 YBX3 YPEL5 YTHDF2 YWHAE YWHAG YWHAZ ZNF598 ZW10

Column: media-6.xlsx-Ubiquitination_sites_in_JC19_IP-gene
Genes (5): KRT1 RPS27A TUBA1C TUBA4A TUBB
